Paper: PMC10700603
Gene lists read by software from the paper's tables and supplementary files (Rummagene). Names were converted to human gene symbols, whatever the organism studied; row order is not kept.

Column: 41598_2023_42202_MOESM3_ESM.xlsx-Liver_CLD_cohort-Gene
Caption: fibrosis, and progressive familial intrahepatic cholestasis-2 detected in at least three patients each (Fig. **3**)  Supplementary Information 3
Genes (33): HNF1A, ENG, HPS1, HNF1B, PRKCSH, NOTCH1, SERPINA1, TSC1, TNFRSF1A, HNF4A, TALDO1, ATP8B1, ACVRL1, JAG1, ABCB11, GANAB, PKD1, HMBS, HBB, PHKA2, AGXT, ATP7B, WDR19, ABCB4, APC, HFE, MEFV, PKHD1, PGM1, UROD, CFTR, SEC63, TTC21B

Column: 41598_2023_42202_MOESM2_ESM.xlsx-Sheet1-Unnamed_10
Caption: used to evaluate the gene-list based ES analysis, including 7856 self-identified healthy individuals and **2**  Supplementary Information 2
Genes (24): TSC2, GDF2, PKD1, ATP8B1, TERT, G6PD, CFTR, SERPINA1, PKHD1, PRKCSH, POLG, UROD, PRDM16, CPT2, NOTCH1, POLD1, ABCB4, CTLA4, APOE, PLIN1, GNAS, HNF1B, JAG1, HNF1A

Column: 41598_2023_42202_MOESM1_ESM.xlsx-Supplementary_Information_1-Gene_Name
Caption: genes. Of these, 502 had a confirmed abnormal and broad liver disease phenotype, with **1**  Supplementary Information 1
Genes (500): B9D1, SLX4, CDAN1, AIRE, HADH, B9D2, SLCO1B3, RHAG, CEP120, SLC10A2, HPD, NKX2-5, GCK, TNFRSF13B, THRA, ALG2, GYS2, VMA12, ANK1, ADA, TMEM237, SCO2, PEX13, HNF1B, FAS, GAA, UQCRB, PYGL, ALAD, NCF1, NFKB2, IL2RA, HMBS, SLC22A5, FANCE, PTPRC, FANCM, ETFB, ERCC4, NR1H4, HSD17B4, ACADM, RNASEH2C, PGM1, PIGA, TNFRSF1A, CD79A, GNPTAB, SDCCAG8, CEP19, STK11, CFTR, LIPE, SC5D, PRKCD, RFX6, CD79B, FH, PUS1, FARS2, SLC30A10, AKT2, GLB1, TRMT10C, PIK3R1, CCND1, MVK, ETFDH, GALK1, GFM1, POLD1, UBE2T, APC, CDKN1C, ABCB11, HNF4A, LARS1, ALMS1, CTNNB1, F5, ALG1, SLC40A1, SLC25A20, ACAD9, MEFV, LMNA, CPT1A, ENG, MYO5B, ABCC2, WDR19, STT3B, NPHP3, CPOX, ALG8, AKR1D1, GYS1, CASP8, NDUFS1, DDOST, YARS2, CD81, FBXL4, ACVRL1, WDR35, HEXB, TARS2, NPC1, PKHD1, MKS1, CEP41, TMEM231, RBCK1, SLC11A2, IFT122, TF, ABCB4, PC, CARS2, DPM1, PCK2, PEX19, NDUFAF1, EIF2AK3, ADAMTS13, HMGCL, CAV1, VPS13A, COX10, ATP8B1, NSMCE2, PKLR, CEP290, KIT, SAMHD1, INVS, PEX12, EXTL3, COA8, ATPAF2, MPI, PNPLA2, ASAH1, COX20, FANCG, ALG3, RRM2B, PRKCSH, HFE, HEXA, NDUFV1, PEX2, TSC2, GATA3, FTH1, VPS33B, FECH, ITCH, IFT172, MS4A1, CAVIN1, PMM2, CR2, C4B, SCYL1, ABCD3, GUSB, CARD9, SP110, GATA6, TALDO1, SKIC2, NME8, PCK1, RNF31, GALT, PNPT1, VIPAS39, POU1F1, DOLK, BLVRA, NDUFAF2, UQCRC2, AHI1, PEX10, ACOX1, PTF1A, PMS2, NEU1, NDUFB3, UTP4, BRCA2, CLEC7A, SLC7A7, SGSH, TG, SLC25A15, LIPC, DHCR24, FAM111A, UQCC2, VHL, CC2D2A, KRT8, GPC3, OTC, PEX3, ADK, IDUA, COG8, ALDOB, CTLA4, IFT140, ANKS6, CYC1, IFT54, XIAP, B4GALT1, MSH2, PPOX, FCGR2A, SBDS, HADHA, C1QA, LYZ, GANAB, MRPL44, CBS, LRBA, MET, ATP7A, DLD, PEX1, ABCA1, PEX6, NDUFAF4, WDPCP, IER3IP1, SRD5A3, C1QB, TFR2, UBR1, NOP10, KRT18, MSH6, EPHX1, PET100, COA6, TERT, NDUFS4, DPM3, NFKB1, ALG12, B2M, CEP164, IL21R, UROD, OFD1, PHKG2, LMNB2, PIK3CA, RMND1, BSCL2, CEP83, MC4R, UGT1A1, COG6, DHCR7, TMEM126B, FADD, APOA1, NUBPL, LONP1, BOLA3, FASTKD2, HNF1A, NOTCH2, PPA2, ETFA, LYRM4, TMEM138, FANCI, TRIM37, TCTN2, MRPS16, COG7, BTK, FGA, DYNC2H1, LRP5, SDHA, NDUFB9, FASLG, RPGRIP1L, PEX14, ATP6AP1, COG4, FBP1, ARSA, HPS1, GBE1, NDUFS3, TMEM67, CSPP1, TRMU, CD19, SEC63, BAAT, SLC25A13, HADHB, ACADVL, EOGT, PHKB, PEX16, SCO1, AGL, ALG6, PEPD, FUCA1, CIDEC, DIS3L2, INPP5E, ASL, MOGS, ABCG8, ABCG5, MRPL3, JAG1, PEX7, TTC21B, PEX11B, PKD1, TGFB1, G6PD, CYP27A1, CYP7B1, FANCC, NEK1, CFAP53, IL7R, LYRM7, C1S, PRDM16, ATP5F1A, RNASEH2B, NPHP1, LIPA, MTM1, XPNPEP3, COG5, SLC17A5, FAH, LPL, DGUOK, INSR, CIITA, TMEM216, DPAGT1, DYNC2I2, SLC39A8, BRIP1, JAK2, MDH2, MCCC1, HMGCS2, CLDN1, RAD51C, HESX1, KRIT1, MCCC2, POLG2, SLC25A4, POLG, ABHD5, C4A, BCS1L, UQCRQ, DCLRE1C, GLIS3, VMA22, NCF2, SPECC1L, AMACR, COX14, IFT43, APOE, NEK8, SERPING1, RFXAP, NDUFV2, G6PC1, DYNC2I1, PIEZO1, OCLN, MAN2B1, TREX1, TSC1, CPT2, ALG9, KRAS, STAT1, GLRX5, FOXF1, IFIH1, MLH1, NDUFS2, TRAPPC11, NDUFA1, PSMB8, NAGLU, GLDC, IARS1, TACO1, HAMP, DLL4, BCAP31, PHKA2, LIPT1, HSD3B7, PDGFRA, ARSB, RFX5, ICOS, CPS1, GBA1, FANCD2, NDUFA10, NDUFS6, COG1, GUCY2D, CYBA, BMPER, KCNH1, TJP2, ADAMTSL2, PEX5, FANCL, NDUFAF3, HBB, SLCO1B1, COQ2, PRF1, FOXRED1, C1QC, ASS1, NPHP4, PFKM, SMPD1, DOCK6, NBAS, COA5, FANCB, COX15, PLIN1, ATP7B, NDUFAF5, SERPINA1, ZIC3, COX8A, RPGRIP1, RINT1, LRPPRC, FANCA, BTD, RFXANK, GPD1, TP53, ADAR, PEX26, SH2D1A, NDUFA11, EARS2, AGPAT2, DCDC2, PROP1, MEGF8, NOTCH1, GNMT, LBR, ADA2, DNAJC19, MPV17, HJV, PSAP, TMEM165, TPO, GNAS, GALNS, GDF2, BRAF, PPARG, NGLY1, RNASEH2A, SKIC3, ALAS2, FAN1, NHP2, MMUT, NPC2, COX6B1
